Gene lists read by software from the paper's tables and supplementary files (Rummagene). Names were converted to human gene symbols, whatever the organism studied; row order is not kept.

Genes (5): PLEKHM1 LTA C4A C2 C3
Column: ijms-22-11625.nxml--Spot
Caption: two-fold differences at LT50 and LT90, but not LT25, when compared with the control (**Table 2**)  Differential protein spots with at least two-fold differences exclusively found in 2-DE images of Karenia-exposed medaka collected at LT50 and/or LT90 compared with untreated medakaLT50B1B2C1C2C3C4

Paper: PMC8583777
